Paper: PMC4080317
Gene lists read by software from the paper's tables and supplementary files (Rummagene). Names were converted to human gene symbols, whatever the organism studied; row order is not kept.

Column: tp201435x2.xls-Supple_Table_S3-Unnamed_2; tp201435a.nxml--Gene
Caption: Click here for additional data file
Genes (8): DCHS2 GRB14 MYO5C NPAS4 PHYHD1 PTGS2 RELN TRIL

Column: tp201435x2.xls-Supple_Table_S4-Unnamed_3
Caption: Click here for additional data file
Genes (356): ABCA1 ABCC4 ABHD12B ACADL ADAM22 ADAM23 ADAM28 ADCY8 ADGRL2 ADIRF ADPRHL1 ADRB2 AEBP1 AHNAK ALDH1A3 ALKAL2 ALOX5 ANGPT1 ANK1 ANKRD29 ANXA6 APBB1IP APLNR ARHGAP18 ARHGAP32 ARHGAP6 ART3 ATP1A1 ATP2B2 ATRNL1 BAIAP3 BCAN C10orf90 CA12 CABP1 CABP7 CACNA1G CACNA2D2 CACNA2D3 CACNB4 CADPS2 CAMK1G CAMKK1 CAMKK2 CARTPT CASQ1 CBLN2 CBLN4 CCN2 CCSER1 CD24 CD68 CDH18 CDH7 CFAP47 CHGA CIT CLEC7A CNGB1 CNST CNTN4 CNTN5 COCH COL5A2 CPLX1 CPLX3 CPNE4 CPNE6 CPNE7 CPNE8 CPNE9 CREG2 CRTAC1 CSF1R CTNNAL1 DACH1 DNAJC5G DOCK2 DOCK8 DRD1 DSP ECM2 EDNRB EFNA5 ELOVL4 EMX1 EPB41 EPHA4 EPHB6 EPHX4 ESRRG ETNK2 F5 FAM131B FAR2 FAXC FBLN7 FGF12 FGF5 FGF9 FGL2 FOXP2 FRMPD2 FSTL4 FYB1 FZD7 GABRB2 GABRD GABRG3 GABRQ GAD1 GAD2 GDPD2 GFRA2 GLIPR1 GLRA2 GLS2 GPLD1 GPR158 GPX3 GRB14 GREB1L GULP1 HAPLN4 HCLS1 HCN1 HECW1 HTR1B HTR1E HTR2C HTR3B IL13RA1 INA INPP5D IPCEF1 IRF8 ITGA9 ITGAX ITGB4 ITPR1 KCNA2 KCNAB3 KCNC2 KCNG1 KCNH1 KCNH5 KCNH7 KCNIP4 KCNJ3 KCNJ4 KCNN3 KCNQ5 KCNS1 KCNS2 KCNV1 KL KLRK1 KRT222 LAMA2 LANCL3 LDB2 LHFPL1 LPAR3 LRATD1 LRMDA LUZP1 LUZP2 MAPK13 MASP1 MATN2 MCHR2 MEGF11 MET MIPEP MKX MMD2 MPP7 MRAP2 MREG MTCL1 MYH11 NCKAP1L NDST3 NECAB1 NECTIN3 NEFL NEFM NEGR1 NGB NGEF NIBAN1 NIPAL2 NKAIN4 NLK NPNT NPSR1 NR2F2 NR4A2 NRG1 NRGN NRP2 NTS OGDHL OGN OLFM3 OPN3 OPRM1 OSBPL10 OSBPL3 OSBPL6 P2RX6 PALMD PARD3 PCDH15 PCDH8 PCSK1 PCSK2 PCSK5 PDE1B PDE3A PDE4D PDYN PHYHD1 PIK3AP1 PIP5K1B PKP2 PLCB1 PLCB2 PLCB4 PLSCR4 PLXDC1 PNKD POU6F2 PREP PRKX PRPS2 PRRX1 PTGFRN PTH2R PTHLH PTPRK PTPRT QPCT RAB37 RAD54B RARB RASGRF1 RASGRF2 RASL12 RAVER2 RBFOX1 RCAN2 RERG RGS6 RGS7 RIMKLA RIMS2 RIMS3 RNF175 RORB ROS1 RPH3A RSPO2 RTKN2 RTP5 RYR2 SATB2 SCIN SCN1A SCN1B SCN4B SCN8A SCN9A SEC14L5 SEC16B SELPLG SEMA3A SEMA3D SEMA4A SEMA5A SEMA7A SERPINI1 SFRP4 SH3GL2 SLC12A5 SLC13A4 SLC16A12 SLC17A6 SLC24A3 SLC35F3 SLC38A11 SLC4A10 SLC6A13 SLC6A7 SLIT3 SMIM43 SMOC1 SNTB1 SORCS1 SPTSSB SSX2IP ST8SIA5 STAC2 STAT4 STEAP2 STK32A STK32B STON1-GTF2A1L STPG1 STS STUM SULT4A1 SV2A SV2B SYCP2 SYK SYN3 SYT10 SYT13 SYT2 SYTL4 TBR1 TBXAS1 TESPA1 TEX29 TGFBI TIAM2 TIMP2 TJP2 TMEM156 TMEM196 TNC TNNT2 TOX TP53I11 TPBG TRHDE TRPC4 TRPC5 TSPAN13 TTR UACA UBXN10 VAMP1 VAV3 VSNL1 VWA5A WDR49 WIF1 ZBBX ZIC1 ZMAT4 ZNF365 ZNF385B ZNF385D ZNF804B
